Paper: PMC4365807
Source: Rummagene, which extracts columns of genes from supplementary tables. Genes are given as human symbols even where the study used another organism, and not in the table's order.

Column: 12936_2015_Article_608.nxml--Unnamed_0
Genes (8): TNF IL6 IL10 IL22 IL17A IL21 IL13 IL5
